Paper: PMC11018543
Gene lists read by software from the paper's tables and supplementary files (Rummagene). Names were converted to human gene symbols, whatever the organism studied; row order is not kept.

Column: rbae024_supplementary_data.docx-0-Primer
Genes (5): EGF, GAPDH, MMP9, PECAM1, VEGFA
